Paper: PMC12905143
Source: Rummagene, which extracts columns of genes from supplementary tables. Genes are given as human symbols even where the study used another organism, and not in the table's order.

Column: 41467_2026_68350_MOESM4_ESM.xlsx-Sheet1-Transcript
Genes (8): ANXA1 CLU GRIA2 IKZF2 OTOGL PROX1 RUNX1 USH2A
